Paper: PMC7674171
Gene lists read by software from the paper's tables and supplementary files (Rummagene). Names were converted to human gene symbols, whatever the organism studied; row order is not kept.

Column: fcell-08-586487.nxml--TRAFs
Caption: members in regulating IRI of various organs, and the results have been summarized in **Table 1**  Genetic alterations of TRAF molecules in IRI or H/R modelsTRAF1TRAF2TRAF3TRAF5TRAF6
Genes (5): TRAF1 TRAF2 TRAF3 TRAF5 TRAF6
